Paper: PMC9643393
Source: Rummagene, which extracts columns of genes from supplementary tables. Genes are given as human symbols even where the study used another organism, and not in the table's order.

Column: 41408_2022_747_MOESM8_ESM.doc-0-Supplementary_Table_5_Cell_cycle-_apoptosis-_and_autophagy-related_genes_modulated_by_THZ-P1-2_in_acute_leukemia_cells
Caption: were increased in all leukemic models analyzed (CDKN1B, MCL1, BAX, BCL2L11, BBC3, MAP1LC3B, and ATG**5**)  Supplementary Table 5
Genes (22): ATG10 ATG5 ATG7 BAD BAX BBC3 BCL2 BCL2L1 BCL2L11 BECN1 BNIP3 CCNA2 CCNB1 CCND1 CCNE1 CDKN1A CDKN1B GADD45A MAP1LC3B MCL1 PMAIP1 ULK1

Column: 41408_2022_747_MOESM7_ESM.doc-0-Supplementary_Table_4_Primer_sequences_and_concentrations
Caption: Cells were treated with vehicle or THZ-P1-2 (6.**4**)  Supplementary Table 4
Genes (24): ACTB ATG10 ATG5 ATG7 BAD BAX BBC3 BCL2 BCL2L11 BECN1 BNIP3 CCNA2 CCNB1 CCND1 CCNE1 CDKN1A CDKN1B HPRT1 MCL1 PIP4K2A PIP4K2B PIP4K2C PMAIP1 ULK1
